Paper: PMC12533430
Gene lists read by software from the paper's tables and supplementary files (Rummagene). Names were converted to human gene symbols, whatever the organism studied; row order is not kept.

Column: 12575_2025_304_MOESM1_ESM.xlsx-Supplementary_Table_2-Unnamed_1
Genes (212): MYC, ESR2, APOD, PPARG, HTR3A, SLPI, MAPK8, MAPK14, NR1I3, ADIPOQ, CD40LG, POR, IL4, OPRD1, OLR1, F3, HMOX1, MTTP, NCOA2, HIF1A, CHRM5, CYP1B1, AHSA1, SLC6A4, ADRB2, AKR1C3, TDRD7, AR, CHUK, VCAM1, SPP1, CHRNA2, ADRA1B, ADRA2A, IGFBP3, TP53, KDR, CXCL11, BCL2L1, GOT1, PTGS1, SOD1, SREBF1, ABAT, DCAF5, FOSL1, ODC1, CTRB1, CTSD, APOB, MMP3, CYP1A1, LTA4H, ADCYAP1, CHEK2, ACHE, MET, FASN, MPO, CXCL8, SLC2A4, PTGER3, GSTP1, EGFR, PLB1, SLC6A2, TNF, GSR, ADRA1D, CYCS, CHRM2, BIRC5, AHR, NR3C2, CYP3A4, STAT1, MMP1, SELE, CCNA2, SOAT2, HMGCR, MAOB, NFATC1, PPARD, NCOA1, ERBB3, HSD3B1, LDLR, EGLN1, DUOX2, MAOA, COL3A1, OPRM1, RAF1, CXCL2, THBD, E2F1, CXCL10, EPHB2, EIF6, ADRA2C, FOSL2, ELK1, NOX5, AKR1C1, PLAT, RASSF1, ATP5F1B, ICAM1, RB1, HSPB1, PNP, PON1, INSR, CHEK1, MAPK1, BAX, RXRA, PARP1, PTGS2, PRKCA, MMP9, NFKBIA, RXRG, IGF2, HRH1, NPEPPS, CASP9, RELA, CHRM4, HSD3B2, IFNG, HSF1, F7, PDE10A, CASP8, NR1I2, CCND1, SCN5A, GSTM1, SLC6A3, GJA1, RXRB, CD163, PLAU, PLA2G4A, PSMG1, RUNX1T1, PKIA, IL1A, TOP2A, E2F2, IL2, DIO1, NCF1, PCOLCE, IKBKB, COL1A1, HK2, PGR, CES1, CASP1, CHRM1, GSK3B, CAV1, BCL2, ADH1C, RUNX2, IL6, CYP1A2, AKT1, ADRA1A, MAP2K4, GRIA2, PYGM, MAPK3, ESR1, EGF, ADRB1, PSMD3, ACACA, NFE2L2, SERPINE1, SOAT1, NQO1, IRF1, TOP1, NOS2, CCNB1, GABRA1, CREB1, HAS2, CASP3, PPARA, CAT, ABCC1, CLDN4, RASA1, TIMP1, PRKCB, GSTM2, MMP2, MAP2, IL1B, CDKN1A, ACP3, IL10, CACNA1S, NR3C1, CCL2, CHRM3, ERBB2

Column: 12575_2025_304_MOESM1_ESM.xlsx-Supplementary_Table_4-Unnamed_1
Genes (111): SLC19A2, PALS1, CCR6, CGN, IL1A, SLC9A3, NR1H4, IL22RA2, LEP, IL11, CLDN4, FOS, ENO1, PPARG, MGAT4A, JUN, CXCL8, JUP, MUC1, PLIN2, HCAR2, IL12B, TLR4, TLR2, SLC26A3, APOE, ACTC1, CLGN, PARD6B, IL17A, CXCL6, CXCL5, TGFB1, BCL10, PDCD6IP, IL10, CD2AP, DUOX2, IL6, OCLN, IL5, IKBKE, TJP3, MYD88, LPA, CXCL10, ITCH, CXCR6, IL2, PTGS2, FABP2, SLC19A3, TJP2, TJP1, MAGI3, GOT1, RELA, MUC2, B4GALT1, CLDN14, GPT, FFAR2, CDK4, ST6GAL1, LDHA, HK2, CYP7A1, CPSF2, CLDN1, CDKN1A, GPBAR1, ACTB, MAPK14, VCL, PTGER3, PRKCZ, TLR5, MAPK1, CNKSR3, GLP1R, IL24, IL4, HNF4A, MGAT3, CXCL1, RORA, TAB2, HDAC3, VEGFA, ANGPTL4, CXCR3, MGAT4B, NFKB1, SLC5A8, CCL2, IL12A, SNAI1, TLR6, IL18, PGP, IFNG, NR4A2, F11R, TNF, DEFB4A, IL1B, CCL20, IRAK4, MT-CO1, FOXP3, IRAK1

Column: 12575_2025_304_MOESM1_ESM.xlsx-Supplementary_Table_5-Unnamed_1
Genes (150): RHEB, CD163, IL4R, GLP1R, DAPK3, ASPM, CDK6, SESN3, SLC40A1, TP53, CLDN3, PPARG, FOXP3, EGFR, ADRB2, CLDN4, CYP3A4, HDAC2, SSTR3, CTSD, LCN2, TCF7L2, GSK3B, MAPK1, MAPK3, ABCC4, NFKB1, IL12B, HDAC4, CDKN1A, ONECUT2, IRS1, ALG12, FFAR3, MAPK14, JUN, BLVRB, GCLC, ALPI, TPH1, SERINC2, DEFB1, CYP1A2, SSTR1, TJP1, HCAR3, SMURF2, HCAR2, NFE2L2, CYP2D6, FADS3, TLR9, SULT2A1, SOD1, IL22, SORBS2, HDAC1, LGR5, NOS3, CCND1, AURKAIP1, VDR, LEP, HDAC7, CORO1B, GPX3, MYC, GCK, SLC22A6, AHR, CCNB3, CAT, TLR8, PEMT, HPGD, ADRA2A, IL17A, LYZ, THEM6, RNF144B, ICAM1, VEGFA, DPP7, IDO1, HDAC8, G6PD, CXCR2, NQO1, GOT1, HDAC9, IL22RA1, DNPH1, MAPK8, HDAC3, HDAC5, HDAC11, CD14, AKT1, PAK1, CHAC1, TNF, SLITRK6, FKBP2, TLR4, VAMP5, CXCL8, MGAM2, SMN1, BAX, TGFBR1, CASP1, CD44, CLDN7, CASP3, IL10, CCL2, RAC1, TLR2, NLRP6, IGFBP6, FLNA, HERC5, MCCC1, BCL2, GPT, CHGA, ADRA2B, HMOX1, SFN, CYP1A1, NLRP3, FFAR2, IL6, IL1B, APP, SLC5A8, UPK3B, MUC2, IL12A, DCLK1, SLC17A4, OCLN, HBA1, GNMT, NOX1, CYP3A5, GHRL, FOS, REG3G, ANGPTL4

Column: 12575_2025_304_MOESM1_ESM.xlsx-Supplementary_Table_9-Unnamed_3
Genes (44): CCND1, CTSD, IL4, ICAM1, IL1A, PTGER3, TP53, GSK3B, IL10, MAPK14, CXCL8, SOD1, PPARG, CD163, CYP3A4, BCL2, IFNG, CYP1A2, CDKN1A, MYC, CASP3, TNF, CASP1, MAPK3, CCL2, HK2, AHR, CXCL10, IL6, PTGS2, IL1B, CAT, BAX, EGFR, MAPK8, HMOX1, ADRB2, CYP1A1, NFE2L2, AKT1, IL2, RELA, MAPK1, NQO1
